Paper: PMC10890799
Source: Rummagene, which extracts columns of genes from supplementary tables. Genes are given as human symbols even where the study used another organism, and not in the table's order.

Column: Supplementary_material-Suppl.5-s5.docx-0-Gene
Genes (17): AKT1, ATR, BAX, CDKN1B, CDKN2A, GATA1, KMT2C, MLH1, MSH2, MSH6, NF1, NOTCH1, RB1, SPEN, TBL1XR1, TP53, WNK2

Column: Supplementary_material-Suppl.5-s5.docx-1-Gene
Genes (11): ERBB2, FOXO3, KAT7, MECOM, MET, MYC, PIK3CA, PTEN, RECQL4, RSPO3, TBL1XR1

Column: Supplementary_material-Suppl.5-s5.docx-2-Gene1
Genes (27): ATP2B3, ATRX, BRCA2, CAMTA1, CASP8, CDK12, CPEB3, CUX1, EP300, ETV6, FHIT, GPC5, LRP1B, MAP2K4, MLF1, NCOR1, NCOR2, NF1, NFE2L2, PTPN13, PTPRK, RAD51B, RB1, RECQL4, RUNX1, SPOP, TBL1XR1

Column: Supplementary_material-Suppl.5-s5.docx-2-Gene2
Genes (21): ADGRA2, ARHGEF26, CAMTA1, CPEB3, DGKH, FHIT, L3MBTL2, LRP1B, MAP2K4, MECOM, MED1, NCOR1, NF1, PLEKHD1, PTPRK, RB1, RECQL4, RUNX1, SALL3, TBL1XR1, WDFY3
